Paper: PMC10766623
Source: Rummagene, which extracts columns of genes from supplementary tables. Genes are given as human symbols even where the study used another organism, and not in the table's order.

Column: 41467_2023_44471_MOESM4_ESM.xlsx-Fig_S3c-Target_genes; 41467_2023_44471_MOESM4_ESM.xlsx-Fig_S3c-Target_genes_1
Caption: were calculated using two-sided unpaired Student’s t tests. Source data are provided as a **Source Data**  Source Data
Genes (6): CLU ETS1 HMGA2 KRT12 KRT24 KRT3
